Paper: PMC5433889
Gene lists read by software from the paper's tables and supplementary files (Rummagene). Names were converted to human gene symbols, whatever the organism studied; row order is not kept.

Column: v1.xml-Table_1-Surfacemolecule
Genes (13): ITGA1, CD44, NGFR, ALCAM, ITGA6, FAS, CD151, ITGA5, THY1, CD14, DPP4, VCAM1, ICAM1

Column: v1.xml-Table_2-Unnamed_0; v1.xml-Table_3-Unnamed_0
Genes (12): VCAM1, ITGA5, CD44, CD151, ALCAM, ITGA6, ITGA1, THY1, DPP4, FAS, CD14, ICAM1
